Gene lists read by software from the paper's tables and supplementary files (Rummagene). Names were converted to human gene symbols, whatever the organism studied; row order is not kept.

Genes (5): P2RX4, P2RX7, P2RY1, P2RY2, P2RY6
Column: main.nxml--Receptor
Caption: also for the uninfected ones that can benefit from treatment with these therapeutic targets (**Table 2**)  Purinergic receptors and main roles in Alzheimer DiseaseP2X7P2X4P2Y6P2Y2P2Y1A2A

Paper: PMC9746135
